Source: Rummagene, which extracts columns of genes from supplementary tables. Genes are given as human symbols even where the study used another organism, and not in the table's order.

Genes (7): ADCY2, CNTNAP5, COL7A1, CYP3A7, ENAM, PLG, TOX3
Column: bsr-40-bsr20200492.nxml--Genes
Caption: regression model, and thus, a seven-gene prognostic signature was finally established (Figure 3C and **Table 2**)  Outcomes of the multivariate Cox regression analysis of the seven genes identified by the LASSO-penalized modelCYP3A7CNTNAP5ADCY2TOX3PLGENAMCOL7A1

Paper: PMC7494988
